Gene lists read by software from the paper's tables and supplementary files (Rummagene). Names were converted to human gene symbols, whatever the organism studied; row order is not kept.

Genes (6): B4GALT1, CMAS, MGAT1, MGAT2, ST3GAL4, ST6GAL1
Column: v1.xml-Table_1-Glycoenzyme

Paper: PMC4095979
